Paper: PMC8635834
Source: Rummagene, which extracts columns of genes from supplementary tables. Genes are given as human symbols even where the study used another organism, and not in the table's order.

Column: 10-1055-s-0041-1735541.nxml--ABC_subtype
Caption: ABCA1 : This transporter is highly expressed in brain cells ( **Table 1**)  ABC transporters expression in human brain cell and their roles in ADABCA1ABCA2ABCA5ABCA7ABCB1/P-gpABCC1ABCG1ABCG2/BCRPABCG4
Genes (7): ABCA1 ABCA2 ABCA5 ABCA7 ABCC1 ABCG1 ABCG4
